Gene lists read by software from the paper's tables and supplementary files (Rummagene). Names were converted to human gene symbols, whatever the organism studied; row order is not kept.

Genes (30): EZH2, PMS2, TET2, SH2B3, DNMT3A, CALR, RUNX1, SF3B1, CEBPA, CCNE1, ASXL1, EP300, CCND2, BCOR, SRSF2, U2AF1, MPL, PDS5B, PTPN11, RAD21, IDH1, TP53, STAG2, SETBP1, JAK2, ARID1A, CUX1, KMT2A, KRAS, IKZF1
Column: jciinsight-7-156534-s067.xlsx-NGS_of_all_samples_in_the_paper-Unnamed_6
Caption: Supplemental table 11

Paper: PMC9089790
